Paper: PMC8724914
Source: Rummagene, which extracts columns of genes from supplementary tables. Genes are given as human symbols even where the study used another organism, and not in the table's order.

Column: fonc-11-813802.nxml--Gene
Caption: and the screening work is still in progress, as shown in Figure 3 and **Table 1**  Candidate Tag SNP of related genes with biological significanceSNPTSHRRNASET2IL2RACTLA4PTPN22
Genes (5): IL2RA, TSHR, PTPN22, CTLA4, RNASET2
